Source: Rummagene, which extracts columns of genes from supplementary tables. Genes are given as human symbols even where the study used another organism, and not in the table's order.

Genes (7): CALCA, CCL2, CCL5, IL10, IL13, IL4, IL5
Column: 1743-8977-10-29.nxml--Unnamed_0
Caption: The cytokines in BALF were also analyzed. A total of **1**  Cytokines and chemokines in BALF (pg/ml)IFN-γIL-4IL-5IL-13IL-10RANTESMCP-1KC

Paper: PMC3717277
